Paper: PMC7021759 (part 1 of 2)
Gene lists read by software from the paper's tables and supplementary files (Rummagene). Names were converted to human gene symbols, whatever the organism studied; row order is not kept.

Column: 41467_2020_14682_MOESM14_ESM.xlsx-Gene_List-Table_S12_Genes_with_H3_3_peaks_depleted_in_ATRX_mutant_NB_that_correlate_with_ChromHMM
Caption: The most significant pathways were involved in neuronal differentiation and neural development (Supplementary Data **11**)  Supplementary Data 11
Genes (1206): NALF2, DCX, AP1G2, LRRC63, CALHM1, DLK1, TMEM59, RERG, FBXW12, UBXN10, SLC10A4, PSMD6, ZBTB41, CSTF3, THADA, CILP2, MMAB, PRICKLE1, PLCB1, HECTD3, TANGO2, CFAP47, CD300LF, SLC5A5, URB2, PODXL, SPECC1L, TCF20, PARVB, C1QL1, CES4A, MYH15, PLB1, BICD2, AP2M1, MTPN, DBH, SLC52A3, BCL2, TIAM1, RPL29, SLC22A8, AQP2, NRCAM, VAMP3, DUOX1, PRIMA1, SPMIP8, DRC4, PPCS, ANXA2, SLC4A3, ADGRD1, LSG1, NCOA2, CHI3L2, RCOR2, FRMD3, PCDH19, NAT9, C4orf50, ZNF625, IARS1, LRRC55, ADAD2, MARK1, MAPT, DDC, HOXD8, EXOC4, DACT2, ZNF44, EML4, ADGRE5, CD9, LIN7A, RASSF1, MMP15, CNKSR3, AFF1, LYPD3, PHF3, STAP2, COPZ2, KLF13, COX7A2L, TPRG1, SRGAP1, SVIP, LRP5, TSSK6, TK1, TLX3, POU2F2, ASCC2, GSE1, PGF, ZDHHC11B, SNX11, VPS54, EML6, AANAT, LBR, RHOU, KCNAB1, CACNA2D3, MACROD1, POPDC3, MXRA7, LIN9, SUGCT, ALDH1A2, RXFP3, SUMF1, JAK3, GLI3, CHGA, DMRTB1, FOXN3, ABITRAM, ATXN7, MYL11, CBLB, MFSD11, LKAAEAR1, SYNPO2, SLC39A11, KALRN, CARS2, TOX2, TNPO1, TMEM132E, TCF25, NIPA1, SULF2, LRRN2, CHST15, NEURL1, TEKT3, YJU2, CLEC16A, SCN4B, CCDC167, ENPP2, TNS3, NECAB3, CACUL1, UBE2I, MRPS23, MYLK2, CAT, MMP28, LETM1, ARL4C, LCP1, TSHR, ATG4B, SLC22A15, PCDHGC3, ANKRD44, CORO1C, DIP2C, TRIQK, NDUFA13, RFX3, AFMID, AQP6, FLVCR1, TLL2, TPR, CDH7, SNRK, FCHSD2, KIAA1614, STH, RPL14, HYCC2, ST6GALNAC1, MGAT4C, SMARCB1, RNF38, PRDM7, BBS9, ZFPM2, HHLA2, SYT3, ZNF148, JOSD2, NDUFB2, RUNX1, GRIN2C, CAMK2N2, BRD4, CDH4, ADAMTS7, SPATA31C1, CISD3, TMEM198, KCNIP1, TMEM39B, ITPK1, SMYD3, SPIRE2, ULK1, ADAMTS12, EYS, BTG4, CALM3, CPA3, CA5A, CTNNBL1, HTRA3, RALGDS, CNTNAP2, DACT3, NSG2, PNMA2, DCLK1, TAF15, LAYN, TRIP12, PPRC1, S1PR1, ASTN2, RGS19, TMEM178B, HMX2, MMD, TMEM101, MDM4, BOD1L2, SHROOM4, CXCR4, C1orf216, CRB1, MIOS, MACROD2, NDUFAF2, TOX3, CACNG2, TPSD1, SLC6A5, AARS2, KY, LIMA1, BTG1, AOPEP, LEFTY2, THTPA, MPLKIP, FDXR, KDM4B, CALHM3, DPP6, KCNQ5, LSAMP, DSCAM, PELI2, STARD10, HPCAL1, MOB2, XRCC5, TIMM10, LPCAT2, EPHB1, UBL3, CACNB2, STPG4, FSHR, EBF3, ARAP1, NGFR, CBR1, AK5, GNAO1, RAMP1, MOK, NOL4, ANKRD22, KHDRBS1, SYNPR, CD200R1L, CROCC2, RAB11FIP2, PDZRN3, ZKSCAN3, CPLANE2, RBKS, TPSAB1, INSRR, SH2D2A, SLC32A1, ALDH1A3, CACNG1, GK2, RIMKLA, SEPSECS, ATG16L2, TADA2B, PGBD2, NFE2L1, NFASC, RBM44, NT5M, MGARP, DUSP15, EPB41L1, ACTR10, NECTIN1, MGAT5B, ZSCAN12, DPH1, SMC6, EFCAB6, STK11IP, SEZ6L, APLNR, MYSM1, RAB3C, SARDH, TMEM63C, ATXN7L1, MSI2, MARK4, PARP12, POLR3A, HTR2A, TPRA1, RAB37, MYT1, SHD, RBM20, ACCSL, GP5, TPD52, PLXNC1, MOXD1, HIVEP3, RBFOX2, HPGDS, ENGASE, FAM135B, B3GAT2, NAXD, CACNA2D2, B3GNT2, CRABP1, CMKLR1, FUBP3, TRPM1, KCNU1, FBXO30, UNC5C, ARL4D, CCBE1, SLC18A1, ADAMTSL1, SYT2, FBXO42, FOXN2, CES3, CHRM4, CEP164, NSUN3, MAD1L1, ROR2, CEP83, SPPL2B, MECR, MMP2, TRHDE, ITPR2, VSTM4, MCC, HES1, GALNT2, IRF2BPL, ARHGEF19, CDHR3, FHIP1A, HMCN2, TM9SF3, CYB561D2, SH3TC1, INHA, TOX, SERPINE2, RTL5, ARHGEF10L, PXMP4, ECI2, SEPHS2, AMH, CLTA, APBA2, TAF1C, MAST4, SETBP1, RNF43, SLC4A11, GKN2, CHPF, SEMA6D, EGFLAM, MROH1, LTK, NAGS, NFIC, EIF2B2, RANBP17, TMIGD2, ZMAT4, DBNDD1, DAB1, PIF1, RTN4RL2, PDE7B, GRB10, PLXNA1, ANO7, RETREG1, FGD6, JAML, GRHL2, SELENOS, PAPOLA, TBXAS1, HOXD3, EXOC3L2, MAGI1, AK3, TMEM117, RGS5, ARAP3, NAA11, RPS24, AGAP1, CYCS, DRGX, FIGNL1, ZNF136, CHRNB4, LRRC8B, GAL, ADAMTS14, ZBTB8B, PVALEF, PAPPA2, HPF1, CFAP44, SLC35F6, MS4A4E, MRPL46, PBX4, TEX2, COQ8A, SRSF2, BAG3, TENM2, SEMA4C, MORF4L2, TMEM115, TPCN2, BCOR, MRGPRD, MTSS1, PTGFR, TRMT11, SCG3, TYRO3, PCBP3, CLDN11, DGKI, ACTB, GFRAL, CAPS, FSD1, CDCP2, DENND2D, NMNAT3, TMOD2, GLIPR2, ORC2, CCIN, TSPAN9, PCDH1, SSTR2, SKAP1, XRCC2, PTPRG, USB1, MMP17, HOXD4, ATE1, FLRT1, IL6ST, DGKZ, COL5A1, PTK7, NIPAL4, DLG5, PLXNA2, GABRP, HOXC4, IQCJ, CEP192, SPMIP6, CREBBP, NRG1, SEC14L1, MYO18B, PPP1R1C, FANCA, ARHGAP40, RACGAP1, XPR1, KCTD10, RPAP1, TAF2, CD180, SLC2A11, NAT1, SPATA31D1, BRAF, ATRNL1, CPB1, KLHL29, EFCAB10, VASH2, RGS3, PRKAG2, DCP1B, TCF7L2, CHCHD6, CAMTA1, LHFPL2, COMT, PTGER3, UVRAG, PDZRN4, DHFR2, CDK5RAP3, ZFHX2, DIRAS2, PDE4D, SSBP3, C19orf81, HOXD1, DUOXA1, PPY, ENAH, MRPS11, MLLT6, MIF, PCDHAC2, LEMD2, NFIA, ADCYAP1R1, MDK, COL15A1, ZDHHC11, ELMO1, HOATZ, DUSP7, PMEPA1, HDAC9, CLSTN2, ARMH4, SH3PXD2A, CEPT1, RSPRY1, LRRC8C, NHSL3, DVL3, WIPI2, HTR3A, FAM170B, TRAPPC9, ANKRD33B, METTL23, CEP128, MAP2, EPB41L3, KPNA6, ICE2, SDC2, BACH1, PARD3B, PHLDB3, PSD2, TELO2, FAM178B, CTNNAL1, VCPKMT, TCEAL1, WNT9A, PLEKHA6, CENPA, CPLX2, MRPL3, THAP4, KANSL1, ZNF771, RFX2, ABHD5, CHN2, SEPTIN6, CCDC3, TSPAN19, COL22A1, SPSB4, PMP22, CD5, TOB1, ZMYND10, CYRIB, IRX6, RXRA, LZTS1, CBX2, RBFOX3, RAI1, TMEM229B, PLEKHH1, AAR2, EBF1, OBSL1, UNC5A, ARHGAP32, TBX20, CCDC30, PXK, ZNF202, PLAC1, ARHGEF3, TCEANC2, MARK2, SLC51A, CACNA1A, CAVIN3, EEFSEC, TPSG1, OTUB1, ABCF3, MS4A6A, LYSMD2, RGS4, DNAI1, DNAAF9, RCL1, KLHL6, LIPM, CORO2A, FTO, SCAND1, HS6ST3, JSRP1, TTC39B, SETD4, COMMD1, SHANK1, EEF2K, AOC1, VPS37C, GAS2L2, EPAS1, PTX4, SLC38A11, SNAP25, PCDHGC4, PSMB3, NPBWR2, NRXN1, MSX1, ANKRD39, CITED2, GKN1, CCDC33, GTF3C5, ARRB1, TRAM2, PCYT1A, CELF4, ENTPD3, GTPBP4, SNX7, SCN2B, TAPT1, CREB5, PTGIR, EIF1B, NELL1, FAM174B, CEP120, ZNF574, PYY, PCGF2, GAS2, NUF2, CACNA2D1, KLF10, DPYSL4, ALK, LRP8, TNNI3K, MRGPRF, NUBPL, DUSP8, ICA1, UBE2D2, FAM43A, JHY, RNF13, MCHR1, DRC5, CCDC88C, MRC2, TMEM273, CPE, ENPP7, SLC29A4, TPSB2, ALX3, ITPR1, TLN2, PHF20, PRRG4, CCDC73, RTN4RL1, SRSF4, FOXRED2, FERD3L, KCNG4, ZBTB40, FYN, JPH4, CLSPN, BIRC5, DIAPH3, ECE1, NUDT3, ALG3, TMEM200B, ASPDH, FBXL18, SYT1, SLC25A48, HMX3, SSBP2, RASGRP2, SPINK8, TKT, CIB4, SV2C, TAFA5, FGFR3, MDGA1, LIMCH1, GULP1, PPP1R12B, JAZF1, KLHL24, RABGEF1, JMJD6, BMP10, MTMR10, VMAC, SUPT4H1, PYCR2, ALLC, PRMT3, UBE2O, GSG1L, THSD7A, C10orf53, LLPH, FRYL, SH3D19, SQLE, WNT6, PCSK6, ABHD12, ZNF341, FRMD6, ARID1B, AMPD3, UNC5B, PSME3IP1, ADCK2, UROD, SLC29A1, KCNK3, MAN1C1, TMEM130, DNAH17, LRRC4B, FAM78B, RHBDF2, SLC38A12, BOD1L1, ZNF609, PTPRM, PLPPR4, CBR4, GRPEL1, RNF150, HILPDA, RPL18A, ASAP2, RABAC1, DTNBP1, CMTR1, SLIT3, CIMAP1C, CEL, TNP1, RAD51C, MEGF11, PGBDF, ABTB2, CEP131, OAZ1, CNBD2, NCK2, ADARB1, ARRDC3, ZNF608, UNC13C, P2RX1, FAT3, KLC4, STRA6, TMEM63A, RAPGEF4, SRRM3, PHC2, ITPKA, TTC7A, SERPINH1, WNT10A, SRRM4, PRDM12, DPH6, SLC6A17, SEPTIN9, KIAA2012, ACTC1, SPTBN4, CARMIL1, RPH3A, MTMR3, ERC2, MYORG, NOAZFP, KIF26B, ZDHHC19, DCTPP1, STX19, RBMS1, TOP2A, MAP3K1, PDHB, DDX25, IMMP2L, RPA3, RPS6KA6, PLCB4, FAM219A, NFKBIE, SYNDIG1, PIK3R4, CTDSPL, MTUS1, TBC1D10B, ROBO2, ZAR1, S100PBP, E2F1, PPP1R16B, SPARC, PC, TRPA1, PALMD, UTRN, KLF12, EDNRA, PRG4, TMEM151B, ARSB, TAS2R1, ODF1, NAA40, TBCCD1, LRRN3, COX8A, EIF2B3, RNF152, NFATC1, LINGO3, ELP1, NHERF1, CNTN1, TEX14, PLEKHO2, ARL2BP, KIF18B, FBXL7, SHF, METTL2B, NDUFAF6, ZMYND12, GATB, AHI1, BCL2L13, DERL3, SBF2, MTNR1B, VWA5B2, YARS1, DLGAP5, SOX5, NTNG1, DIAPH1, ASAH1, C7orf25, CPNE4, BUB3, PPARA, CPPED1, PCDHB1, PDE3A, SF3A2, RANBP3, AMBRA1, GOLGA7, CSPG4, CDR2, PLSCR2, IMPDH1, CHST8, NEUROD4, NAT10, SLC8A1, PUS3, LEFTY1, LRPPRC, POLR3E, TMEM31, CACNA1G, MEIS1, C7orf33, NEK11, POLD3, RIMBP2, FBXO36, TESMIN, SCN3B, MRPL32, INSM1, OR6X1, GRIA2, VRK1, NAA15, SRCIN1, ACCS, CPN2, SPOCK1, LRRIQ1, LIPC, GLIS3, DPYSL2, SYBU, MLN, PCDHGC5, ASRGL1, SP3, NHSL2, CXXC5, IZUMO1R, NPRL2, AQP5, FAM163A, NCOR2, SDK1, ANKUB1, IQCJ-SCHIP1, ADK, CFAP20DC, LARP4B, FAM107B, PRCD, DCDC2, YEATS2, HSD17B12, ATOX1, NTRK3, SLC35B2, OPRL1, TMBIM4, CUX2, LMTK1, MSGN1, ACTL10, SNTB1, SORCS2, SPATA31E1, DNAJB11, ZNF750, DLG2, VGLL1, SDK2, STK32C, C20orf144, CYYR1, SNRPA1, PLCD1, WDR20, GFAP, ABCC3, SNTG1, ZNF48, FAM222A, NSMCE4A, CYGB, FAR2, ARHGAP25, CHD6, BDNF, FOXS1, FRMD4A, DRAM2, CHAT, TMEM204, PARP1, CDC42EP3, GNG8, PSMA2, SOBP, SHANK2, BOC, SYNM, LDB1, RGS9, FERMT2, KLHDC10, ROBO1, TNS4, PLA2G2C, COL27A1, CDC42EP4, SLC25A18, LYN, BCKDHB, LAPTM4A, FCN1, GLRB, SLC47A1, TRIB2, TRIP13, EOMES, ZNF800, CFAP61, PTPRD, UBE3B, HDLBP, SCGB1A1, TMEM235, SCML4, TSPAN7, NDFIP1, CDH6, UMAD1, RPL22L1, TBCD, PAG1, SRBD1, ADGRB1, GRAMD4, ERN1, IGFBP4, MAP4K4, UGP2, GNAQ, DENND1A, IGSF21, ARHGEF28, IFT140, TIAL1, TP53I11, FAM3D, CHST10, ADAMTS9, FAM107A, TMEM108, ZSCAN31, PCDH9, SLC22A6, LRRK1, CHD9, ABCA1, IL17RD, ANKRD23, CCDC182, COBLL1, HSP90AB1, CBX1, TLK2, BEND7, AKAP6, ZBTB8A, SLIT1, LSM7, EPC2, CAMKMT, GNS, DLGAP4, ZNF319, TRIO, MAML3, DICER1, SHKBP1, NRXN2, ARVCF, PEAR1, NCOA7, URI1, BANP, PIP4K2B, TTLL9, SYN3, BSX, TEX101, GALR1, NCBP3, ECE2, MTUS2, BAIAP2, NFIB, CACNA1C, MAP3K9, SEPTIN1, CHST3, FOXO6, UBL4B, PEAK3, FGL1, GEN1, NOLC1, SNED1, ZNF572, TBC1D2, DCP1A, RPN2, MLH3, TSPAN18, CCDC91, OLFM1, GHRH, TMEM100, CCDC60, ZNF536, RIC1, NDUFC1, CAMKK1, GJD2, COLEC11, FOXC1, LRRN1, SNX9, SLC43A1, PCDH15, CYP11A1, MVK, CORIN, ASS1, LGALS3, TENM4, NINL, MPND, CLXN, ARHGAP26, NMS, CRYGS, CBFB, PSD3, LRRC15, ADORA2A, KLF7, TWIST1, MYCN, ITPRID2, TXN2, IFT43, VILL, CLEC11A, ZRANB2, TCEA2, YJEFN3, TMEM209, AGBL4, MAP6, NTRK1, POU4F2, OVCA2, SERPINA3, CCR7

Column: 41467_2020_14682_MOESM14_ESM.xlsx-Gene_List-Unnamed_1
Caption: The most significant pathways were involved in neuronal differentiation and neural development (Supplementary Data **11**)  Supplementary Data 11
Genes (449): MAMLD1, NRSN1, BEX4, IMPG1, SFMBT2, NDNF, SIAH1, CHKA, KCNAB1, FBXL13, HS6ST3, TMEM178B, BHLHE22, CUX1, GAP43, H2BC14, WWP2, NRXN3, RPS6KA3, ADCY1, SCHIP1, POLR2J2, ZNF704, COLGALT2, NEFM, ZNF334, CAMK1D, ATG10, EYS, OGDHL, TUBG2, WNT9A, TENM4, NOC2L, EDARADD, BOK, ARRB1, TRIM36, LRMDA, ZNF573, CHGA, DUSP2, RARA, HOXC6, ARHGAP45, ST6GALNAC2, RGMA, RALYL, MEF2C, SLC6A2, RTBDN, PXYLP1, GNAO1, CALY, CELF3, TASOR2, TSPAN32, TBCD, ZNF516, KCNQ5, SLC16A10, LINGO1, ARMC7, ASIC1, FXYD6, SPTB, PEX11G, ELN, SLC1A2, LRRC17, UNKL, H2AC14, C3orf80, COL25A1, BCL11A, PRKD2, SLC7A14, ROBO1, ANKS1B, PTPRR, SH2B2, IL34, PTK7, IRX6, ANK1, FRMD4B, NTN3, GK, PDE2A, PPFIA2, U2SURP, SNAP91, KIT, NLGN1, GSTT1, SEMA6D, MACROD2, PCDHGC3, PHACTR1, ZSWIM5, S1PR3, PSD, GREB1L, BAALC, PUS3, SPTSSB, CNTNAP5, MYCL, KCNH3, SEL1L2, NCKAP1, SPATA13, HEYL, IGFBP2, C14orf39, ST18, SCRT1, LRRC14, DOC2B, KCP, VAX2, PLD5, CRYGD, C1orf185, AMIGO1, PTH1R, SLC37A1, FBXL15, POLL, SCG5, CCDC136, URB1, INA, MATCAP1, DISP2, SYT7, XKR5, AOPEP, CDC37, STMN2, SHANK2, RAB27B, KCNN2, ASS1, MCF2L, RAB37, ADRA1A, BID, HK2, ZFY, MAP3K12, GPR162, SAMD5, PVALEF, KCNK10, MED13L, TRIM65, SLC25A32, CASZ1, KIF5C, SEMA7A, KIF13B, H3C3, RORA, KIF26A, MTARC1, NFXL1, KCNK2, SIRAL2, SGCZ, RIMKLA, GNG12, ULBP3, DGKI, FSTL4, CEP15, ARID3A, PHLDA3, BCAT2, GALNT13, NME4, KIF1A, SIL1, DKK3, TCF7L2, PPP2R2B, LOXL3, TAFA5, ALK, ALDH1L2, ST3GAL6, TACC2, CACNG2, ANTXRL, C11orf58, INTS1, VANGL2, TRIO, CRYM, CAMK1, TRMT44, EPAS1, LRRTM1, TRO, SUMF1, RIN1, MRAP2, CACHD1, H2BC3, CPE, FAM163A, SCGN, PLEKHA4, NUDT11, GTF2IRD1, PPARGC1A, EXOC4, CHRM3, ANTKMT, CCNY, SLC39A11, TMEM181, KCNB1, METTL16, CLYBL, MAGI1, IL17RA, BICDL1, FUT9, ZC3H7A, CYB5R3, NTRK3, ALPL, CFAP410, GAB3, TMEM255B, GTF3A, XAB2, RNF207, SLCO4A1, MGAT4C, ADAMTS5, NMNAT2, ACE, SIX3, AK4, SV2C, SVOP, RIMS1, SCUBE1, ZSCAN18, DOK1, CORO1C, DNAJC12, PTPRS, GLRA3, RIC3, PDZRN3, WDR20, NPPA, SLA, ADD2, POLA2, MAST1, PPEF1, TSPYL5, HSD17B12, SRRM4, LUZP1, SYP, PAQR9, ADAM29, RPRML, SLCO5A1, DNASE1, MAN1C1, AXIN2, DZIP1L, NOL3, IGSF3, IQSEC3, INKA2, CRMP1, PLXDC2, CDK3, LDOC1, ARMC9, MICAL2, PHF20, XXYLT1, VSTM2A, SEPTIN9, CLVS1, CHGB, PLCE1, HABP2, UPF1, DUSP26, PRKCE, TMEM150C, PLXNA4, KLHL3, ZNF630, PIM2, LIN28B, DLG4, KIF26B, DDX25, RGS7, CACNA1C, LRRC7, PCDHB5, TJP1, USP30, SLC46A3, ZBTB7B, SLC2A3, ARNT2, NLGN4X, PSAT1, TOX2, PDE4A, TUBB8, RP1L1, ARMC12, GAL, LPAR3, BCAR3, PCDH17, ATXN2, SLIT3, SUSD4, ST8SIA3, DGKD, FGFR2, MED16, PLD1, CBLN2, FNIP2, DAPK1, FXYD6-FXYD2, SND1, INSM1, RORB, PGBD5, CNR1, KATNB1, SETX, IL27RA, SART3, OBSCN, CELF4, TUB, LRRN1, ARSG, NAAA, MAP3K14, SORBS1, NOVA2, DDX3Y, CORO2B, AVPR2, THY1, OPHN1, FAIM, PAX2, TRIM67, THADA, SLC22A8, AKAP6, PLCB3, TSPAN11, DYTN, RXRA, MYT1, SLC7A5, SEPTIN10, B3GAT1, JDP2, OLFM1, TENM2, BAIAP2, RPL39L, UTY, LRBA, WWC3, MCRIP1, SLC16A6, ENHO, C11orf96, PLCH1, ARHGEF25, PCDH7, TCF15, ZNF776, CORO2A, SDC2, BRSK2, MRPL23, SH3BP2, VRK2, TUBA8, SLCO3A1, RPL22, KANK4, ITGA11, SEZ6L, PRKAG2, ASRGL1, GALNTL6, SOWAHC, GSC, NEFL, POU2F2, IRF6, COLEC12, BCO2, ATRNL1, TNKS, NRCAM, MYT1L, UGT8, PDE6B, LRATD1, BCAS3, MYRIP, ZNF875, SERTM1, CDK2AP1, PPP1R13B, RTN1, FUOM, PIK3AP1, GPER1, ADGRL3, TPD52, ZNF518B, CACNA2D3, VSNL1, LMTK1, CTNNA2, HSD17B14, PDE4D, GFRA2, LEMD1, NOL4, TMEM63C, GRIA2, ARK2C

Column: 41467_2020_14682_MOESM14_ESM.xlsx-Gene_List-Unnamed_2
Caption: The most significant pathways were involved in neuronal differentiation and neural development (Supplementary Data **11**)  Supplementary Data 11
Genes (239): CACNA2D2, FGFR3, FOXO6, POU4F2, ITPK1, TNS4, LSM7, SNED1, MDK, PIF1, LRP5, HSP90AB1, TTLL9, LINGO3, CHRM4, TRAPPC9, UNC5B, PVALEF, JHY, TIMM10, ZDHHC11B, KCNK3, TMEM151B, MYT1, EXOC4, AQP5, STK32C, DPYSL4, ENGASE, RPL18A, CHST15, BANP, LRRC4B, CCIN, RASSF1, TTC7A, SLIT1, ABCC3, DLGAP4, MARK4, FUBP3, MTSS1, LRP8, GK2, MACROD1, CHD6, HOXD3, JAK3, JAML, JSRP1, AAR2, PIP4K2B, GSE1, MGAT5B, NPRL2, NDUFA13, TAFA5, PCDHGC4, MROH1, FYN, MRPL32, ARHGAP25, TMEM115, KLF7, RGS19, AMH, ZNF800, SLC5A5, HOXD8, DDX25, FOXS1, CRB1, NIPAL4, SPPL2B, PSMB3, SPTBN4, WNT10A, IL17RD, ATG4B, EOMES, GLIPR2, SYT3, CHGA, SETBP1, SRRM3, AARS2, PLEKHO2, SERPINH1, SLC6A17, HOXD4, AMBRA1, CBX2, UBE2D2, RXRA, CEP131, TSSK6, PCBP3, SLC43A1, OAZ1, MRPS23, TNP1, SYNM, RTN4RL2, LETM1, NECTIN1, SLC52A3, SHANK1, BCOR, CDK5RAP3, TMEM209, AQP2, ARRB1, RIMBP2, BCL2, ENPP7, PCDHGC5, AOC1, C19orf81, COMT, SLC51A, SCN4B, BSX, CLTA, DRC5, TANGO2, BAIAP2, UNC5A, ZNF136, BOD1L2, ZDHHC19, NFKBIE, ASPDH, SSBP3, IFT43, SLC29A1, MDGA1, STPG4, PCDHAC2, PUS3, PPRC1, THAP4, DIAPH1, CISD3, C7orf25, TOX2, DUSP15, ZNF44, SCN2B, MOB2, TSPAN18, COPZ2, LMTK1, SYT2, PCDHGC3, RGS9, ADAMTS7, CILP2, CLSPN, MAP6, AGAP1, DSCAM, OPRL1, TPRA1, JOSD2, PSD2, MYLK2, CXXC5, ASTN2, KLHDC10, PLAC1, BICD2, ARHGEF3, NOLC1, DGKZ, ZDHHC11, CLEC11A, PPP1R12B, CHRNB4, SLC25A48, SF3A2, ALX3, UBL4B, NGFR, NCOR2, RNF38, PCYT1A, SHKBP1, TADA2B, PRDM12, WNT6, CYB561D2, CELF4, TSPAN9, KCNIP1, C1orf216, SDK2, ARVCF, CACNA1G, PSMA2, RBFOX3, SLC35B2, CTNNBL1, CCR7, NPBWR2, EXOC3L2, LKAAEAR1, GRPEL1, MLLT6, PPARA, KPNA6, PCDHB1, LDB1, GABRP, KHDRBS1, TMEM39B, HOXC4, FLRT1, RABAC1, SDK1, RABGEF1, SNTB1, SH3PXD2A, ZMYND10, NFIC, ZNF625, HOXD1, BMP10, NFE2L1, DUSP8, RACGAP1, CROCC2, TCEA2, PCGF2, PBX4, COL5A1, URI1, YJEFN3, PEAK3, AQP6

Column: 41467_2020_14682_MOESM14_ESM.xlsx-Gene_List-Unnamed_3
Caption: The most significant pathways were involved in neuronal differentiation and neural development (Supplementary Data **11**)  Supplementary Data 11
Genes (316): ATRNL1, GSC, PLEKHA4, PLCB3, MYT1, CELF3, SLC6A2, NRSN1, ALPL, DLG4, RGMA, GALNTL6, BID, KIT, RPL22, ZNF704, BOK, XKR5, CORO2A, JDP2, RTBDN, OBSCN, ANKS1B, STMN2, CALY, NLGN1, RXRA, SPATA13, FRMD4B, LRATD1, BCAT2, MEF2C, MAGI1, SHANK2, NRXN3, CLYBL, ST8SIA3, GTF3A, KIF26A, LRRC14, CHGB, OLFM1, COLGALT2, DGKI, S1PR3, BICDL1, NUDT11, KIF13B, ACE, MRAP2, ZFY, SNAP91, TRIO, NOVA2, TACC2, CDK3, ADD2, SCRT1, PCDH7, BHLHE22, FGFR2, TASOR2, FXYD6-FXYD2, ADRA1A, RALYL, C11orf96, RIN1, MYT1L, VANGL2, BAIAP2, TMEM178B, TENM4, INA, PXYLP1, CAMK1D, LPAR3, CHKA, ARMC7, SOWAHC, PDE6B, NOL3, MAP3K12, NME4, ANTXRL, OGDHL, IL17RA, XAB2, ENHO, WNT9A, DUSP26, COLEC12, SLC22A8, TRMT44, PSAT1, SLC16A6, THY1, DUSP2, DISP2, CASZ1, GAB3, CAMK1, RARA, MAMLD1, ARMC12, ZSWIM5, C14orf39, FUT9, SDC2, RORA, LRRC7, SLC1A2, CELF4, PTK7, ANTKMT, SUMF1, ADGRL3, LDOC1, IL34, ZNF573, TSPAN11, MAST1, ZNF516, PLCH1, LIN28B, PLD5, SCUBE1, SYP, TBCD, COL25A1, TRIM67, FUOM, RORB, PPP2R2B, SH2B2, ARID3A, CACNA1C, SYT7, FXYD6, NTN3, RAB37, BEX4, SUSD4, ZSCAN18, GAP43, PCDHGC3, TCF7L2, KLHL3, MYCL, KCNB1, CORO2B, NDNF, CACHD1, CACNA2D3, NAAA, AK4, SLC2A3, LRRTM1, HS6ST3, INSM1, LRMDA, ARSG, LOXL3, MATCAP1, PPFIA2, KCNH3, CHGA, PDE2A, CCDC136, PRKAG2, FAIM, CRYM, TRO, ADAMTS5, CDC37, PTPRR, SLCO5A1, FAM163A, SIL1, PIM2, TCF15, PSD, TUBA8, SLC46A3, SPTB, C11orf58, PLXNA4, ADCY1, PLD1, SCHIP1, IMPG1, PCDH17, SLCO4A1, TMEM63C, GALNT13, ITGA11, PDE4A, PTPRS, ULBP3, ZBTB7B, SEMA7A, HSD17B14, TRIM65, PLXDC2, EDARADD, RGS7, DAPK1, TJP1, IGFBP2, RNF207, SORBS1, SFMBT2, NTRK3, RPS6KA3, PUS3, ASRGL1, PTH1R, SEZ6L, AXIN2, CDK2AP1, KIF1A, IL27RA, ZNF518B, MED16, SEMA6D, ARHGAP45, NOL4, POU2F2, GK, SAMD5, GNAO1, CBLN2, ARHGEF25, DDX25, CYB5R3, ALDH1L2, UGT8, DGKD, CNR1, ZNF334, LEMD1, SRRM4, SIX3, KCNAB1, PHLDA3, SEL1L2, BRSK2, PLCE1, TMEM150C, KIF5C, ST18, AMIGO1, RPL39L, RIMKLA, INTS1, IGSF3, SERTM1, HEYL, SLC7A14, ARNT2, SV2C, SEPTIN10, PHF20, KCNN2, GREB1L, GFRA2, GPR162, KCNQ5, NRCAM, ANK1, PIK3AP1, BCAS3, BAALC, IRX6, GTF2IRD1, SLA, RIMS1, WWC3, PGBD5, PPP1R13B, CRMP1, RPRML, MCF2L, HK2, DOK1, NEFM, SLC37A1, ELN, ARK2C, SLCO3A1, PHACTR1, GAL, VSTM2A, ASIC1, CPE, DDX3Y, TAFA5, SPTSSB, LINGO1, ST6GALNAC2, GRIA2, FBXL15, LRRN1, CTNNA2, AOPEP, NEFL, MACROD2, RTN1, LUZP1, POLR2J2, TMEM255B, MYRIP, ZNF630, PAX2, BCL11A, KCNK10, TMEM181

Column: 41467_2020_14682_MOESM10_ESM.xlsx-upregulated_genes-Table_S7_Upregulated_genes_in_SKNMM_and_U2OS_cells_with_MYCN_induction
Caption: 4 days after adding doxycycline to the SKNMMMYCN or U2OSMYCN cell lines (Supplementary Data **7**)  Supplementary Data 7
Genes (336): CSNK2A1, CD55, UCHL3, MRPL39, IFRD1, NOP14, TAF4B, RIOX2, PSMG4, DDX55, BRIX1, EBNA1BP2, XPO5, PFDN2, PA2G4, SLC3A2, SLX9, MYCN, ZNF598, WDR18, CSNK2A3, IMP4, MRPL4, EIF1, NOB1, THAP4, GFOD1, UQCRH, NAT10, AKNA, DVL1, WDR3, SCML1, DCTPP1, EIF3I, BZW2, GSR, TXN, MDH2, GCAT, SINHCAF, DNAJA3, ZNF697, PER1, KCNG1, GRB14, ADK, AK2, SORD, ALKBH2, CEBPG, RPF2, NUP88, KLF16, NOC4L, PDCD11, RABEPK, DGKE, NLE1, TMEM33, DHODH, AKAP8L, RUMY4, EMG1, MACROD1, TIMM50, RSL1D1, PUS1, PNO1, NOP2, SFXN4, MOCOS, CYCS, AGPAT5, PPP2R2A, MDN1, USP36, DTD1, ENOPH1, NANS, GPR63, NME1, AIMP2, SLC16A1, ACAT1, CKS2, NCS1, ECE2, DYRK3, SCFD2, NOC2L, RAN, YARS1, ADAT2, UTP15, ACSL1, TRIB3, GNPDA1, RP9, GNL3, PCOLCE2, NFXL1, EIF3CL, OSGIN1, ZNF692, RPS7, PPRC1, COQ8A, EXOSC5, FKBP4, NR0B1, PPIF, NAA25, GRPEL1, LAS1L, SLC19A2, RSL24D1, FBL, GPD1L, NPM3, COX5A, DPH1, BID, EIF3M, DDX10, RUVBL1, PVR, NOP16, GPN3, FOSL1, RUMY1, DDX21, CTU1, TOMM40, PPP1R15A, DCUN1D5, RPUSD4, GGCT, TMEM231, PNPT1, MRPS18B, UTP25, METAP1, RPL36, WDR4, PIM3, ZNF485, PRMT1, DCAF13, EIF5AL1, SPOCD1, PUM3, EIF5A, PPARGC1B, ESRRA, ZNF57, IMPDH1, PAQR3, RRP1, SLC25A33, LIMA1, RRP9, PPAT, SRF, ENO1, MRPL2, UTP18, TFB2M, KLHL21, PNP, RIOK1, FAM234B, NOLC1, CCDC86, ZNF850, SNU13, PRMT3, ABCF2, LYAR, SLC7A5, SLC35D4, IGHMBP2, HSPA9, DAZAP1, TRIM25, SLC25A19, TCEA1, MARS2, DDX18, SRPK1, RUMY3, C1QBP, GNL2, PPAN, MFSD2A, RELB, NIP7, POLR1C, MRPS35, TTLL12, POLR3G, ITPR1, POLD2, ATIC, MCRIP2, PES1, FAM216A, RPL13, PPARG, WDR74, MON1A, POLR3D, LSM11, PGAM5, EIF3C, POLRMT, CCT4, TOMM34, BOP1, MRPL37, NR2C2AP, DHX33, NFKBIB, DDIT3, ZNF296, CCT7, CLPP, CKS1B, NDUFAF4, SLC19A1, RPL39, MAK16, GPAT3, HK2, EAF2, COTL1, PRKCE, PDCD2L, LDHB, RAB39B, POLR1G, UCK2, KCNJ14, WDR43, EIF3D, NOC3L, ALDH18A1, BYSL, UBE2S, BUD23, ALG3, TCERG1, NOL6, CT45A1, DNPH1, LRRC8B, VARS1, RRP12, EDNRA, SRPRB, DRG1, SNRPA, QSOX2, EIF2B3, YRDC, TRABD, RPL22L1, DPH2, HSPA6, HSPD1, HEATR1, SLC25A22, PFAS, TSR1, URB1, LONP1, PWWP2B, POLR3E, STK26, RUVBL2, ZPR1, KDM7A, DIMT1, RPS18, AARS1, WDR12, NDUFAF2, XPOT, TRAP1, POLR1B, TRMT1, GART, GCNA, UTP4, RPL27, FASTKD4, ESF1, SERBP1, DKC1, TMEM97, ATP5MC1, PAICS, RUMY2, SH3BGR, TRIM14, FARSB, NUCLEOLIN, LETM1, SLC29A1, PAK1IP1, CLUH, SNRPB, KLHDC7B, CLGN, GSPT1, NOP56, RSAD1, PRPS1, STOML2, NAA15, RPL18, MYBBP1A, RPL5, EIF3B, SLCO4A1, CAD, TAF5, NIFK, TNFRSF10B, NDUFS7, ATP5F1B, RRP1B, TMEM147, NFKBIA, TRIP13, SLC1A5

Column: 41467_2020_14682_MOESM10_ESM.xlsx-downregulated_genes-Table_S7_Dowregulated_genes_in_SKNMM_and_U2OS_cells_with_MYCN_induction
Caption: 4 days after adding doxycycline to the SKNMMMYCN or U2OSMYCN cell lines (Supplementary Data **7**)  Supplementary Data 7
Genes (331): ADGRL3, TNS2, SMPDL3A, FCGRT, TENM4, EHBP1L1, TGFB1, SLC14A1, PKIA, CACFD1, OBSL1, STAT2, ACSF2, ST3GAL2, PDGFC, DDAH2, PTPN21, TPP1, ZDHHC12, PARP9, MMP7, ALAD, SNX21, CFLAR, SDK1, MICALL2, DKK3, SYTL5, PAQR4, EPHB6, FN1, TNFRSF19, ZSCAN31, KLHDC1, SDC2, PLEKHG2, FLRT3, ZBTB20, LSAMP, DBNL, NTM, CNPY4, SLC6A16, TAS2R50, ERMAP, MRC2, FAM149B1, CCNG2, RCBTB2, C1RL, NOVA1, SPATA6, SEMA6C, ZNF618, TAS2R13, NES, NDN, GDF11, CLU, CMTM6, PRDM1, KAT6B, PRMT2, MAP2K6, TRO, APPBP2, TNFRSF11B, PCDHB10, SLC40A1, MGP, IL13RA1, ITGB3, EFHC1, CHST14, IGF2, TCAF1, PCDHB11, LYPD1, CARD6, PYROXD2, IFI6, DST, MAGEE1, CALCOCO1, STRA6, BAZ2B, ZNF362, DISP1, CEP112, SVIL, CCN4, HOXC6, SYNGR3, ADD3, BNIP3L, UNC5C, SOX4, PLPP3, CAVIN2, WWTR1, TRIOBP, RCAN3, SPATA25, LGALS1, DYRK1B, TIA1, ACBD4, KAZALD1, AGPAT4, CRISPLD1, PINK1, EDIL3, SPARC, FNDC10, FZD1, MAP3K12, MGAT5, FSTL1, RECK, ZNF594, NAP1L3, DCBLD1, PHLDB1, COL8A1, TRIB2, ARID5B, SLC44A2, CHST12, ECM1, EPM2AIP1, FAXDC2, RARG, RTN2, ZNF608, RTL8C, PCDHB2, PCDHB5, AP5M1, CD99L2, NREP, SETBP1, GAS6, ATL1, CACNB3, TMEM200A, SOS1, BTD, TP53INP1, ITGBL1, CARD16, DZIP3, H6PD, FBXL7, MAN1A1, IDS, NAIP, SYCE1L, ITGA7, CSGALNACT1, TEX9, ROGDI, ZNF846, GPX8, MAGED2, IL11RA, SLC2A12, IKZF2, C1QTNF6, COL6A1, LRP1, YPEL1, LTBP3, TP53INP2, MFSD6, KANK2, LAMB2, PMEPA1, BMPR2, HAS2, AHNAK2, IQSEC2, NDRG4, MEGF10, ACP2, RHOBTB2, EFEMP2, VASN, DAG1, FAM13B, GAB1, TCN2, SOX9, PDPN, ITGB5, ABCD1, LOXL1, ITPRID2, CTNNBIP1, MYL6, WBP1, ZNF503, PLXNB3, MYLK, DENND2B, ELFN2, CLSTN1, S100A10, CLSTN3, DNASE1, YPEL3, CNP, ALDH3A2, KAT2B, SYNPO, CDK2AP1, ARHGEF17, SMIM14, OLFML2A, ATP8B3, GPR137C, S1PR3, TMEM44, SEMA3A, BBOF1, ARHGEF40, COL11A1, SOX5, CYB5D2, SLCO3A1, DDR1, SLC44A5, SGCE, COL5A2, POLD4, IGFBP7, ARSA, EIF4EBP2, PDK4, ZNF688, FAM229A, MAP3K7CL, RNF150, LCA5, PRRT3, TMSB4X, CD82, WFDC3, PTN, VMP1, ITM2B, NTNG2, MTMR11, TTC28, CADM1, PCDH7, NUAK1, CEMIP2, ZNF189, GLB1L, NAGK, CLIP3, RASD2, TGM2, COL5A1, GRN, PLCH1, MAGED1, HNMT, TLR4, MARCHF2, SH3BGRL3, PON2, ANGPTL2, SLC25A42, ANKRD44, ZNF347, BICC1, SIAE, TIAM2, PCDHB13, ZNF280D, CNN2, B4GALNT1, ABCC3, SLITRK6, PXDN, APH1B, TRIM2, OLFML3, MANSC1, NTRK2, RIPK1, NLGN2, IGFBP6, PRICKLE2, RTL8B, RNF215, ITGB8, SIPA1, GSN, RGS4, PSORS1C1, RTKN, CDS2, CA11, PDE4B, SPTLC3, MRTFB, HTRA1, SOSTDC1, TRIL, HR, SERPINE2, NBEAL1, ING4, SFXN5, SERTAD4, VASH1, ZCCHC24, GNAI2, PCDHB8, ZNF69, ADGRG1, IGFBP5, ASAP3, ARHGAP28, TMT1B, BMP5, MTHFR, DCHS1, EPHA4
